Paper: PMC11366132
Gene lists read by software from the paper's tables and supplementary files (Rummagene). Names were converted to human gene symbols, whatever the organism studied; row order is not kept.

Column: 12879_2024_Article_9796.nxml-Table_3-Targets
Genes (6): ADAM17, CD81, IMPDH1, LCK, PNP, PRKCD
